Paper: PMC7732380
Gene lists read by software from the paper's tables and supplementary files (Rummagene). Names were converted to human gene symbols, whatever the organism studied; row order is not kept.

Column: BMRI2020-5306509.nxml--Unnamed_0
Caption: that of CBX6/7 were downregulated in majority of the cancers. In the GC samples (**Table 1**)  The transcription levels of CBX family members between different types of gastric cancers and normal gastric tissues (Oncomine)CBX1Diffuse gastric adenocarcinoma vs. normalGastric mixed adenocarcinoma vs. normalGastric intestinal-type adenocarcinoma vs. normalCBX2Gastric intestinal type adenocarcinoma vs. normalCBX3Gastric cancer vs. normalCBX4CBX5CBX6CBX7CBX8
Genes (8): CBX6, CBX7, CBX4, CBX2, CBX5, CBX8, CBX1, CBX3
